Gene lists read by software from the paper's tables and supplementary files (Rummagene). Names were converted to human gene symbols, whatever the organism studied; row order is not kept.

Genes (6): S100A16 S100A6 S100A11 S100A2 S100A10 S100A14
Column: JCMM-25-3006.nxml--Gene
Caption: associated with low expression of the marker genes from TILs (eg CD8A, CD8B, CD2, CD**3**)  Correlation between S100A family members and marker genes of TILs in GEPIACorCD8ACD8BCD2CD3DCD3E

Genes (5): CD3D CD8A CD8B CD2 CD3E
Column: JCMM-25-3006.nxml--Gene_Markers
Caption: associated with low expression of the marker genes from TILs (eg CD8A, CD8B, CD2, CD**3**)  Correlation between S100A family members and marker genes of TILs in GEPIACorCD8ACD8BCD2CD3DCD3E

Paper: PMC7957204
